Paper: PMC7265345 (part 8 of 9)
Source: Rummagene, which extracts columns of genes from supplementary tables. Genes are given as human symbols even where the study used another organism, and not in the table's order.

Column: 41598_2020_65638_MOESM4_ESM.xlsx-2_U343_modules-Cluster8
Caption: Supplementary Table S4
Genes (317): ACOT2, ACTG2, ADD1, ADI1, ADORA1, ALKAL2, ANKHD1-EIF4EBP3, ANKRD37, ANKS3, ANO3, AOPEP, AP3B2, AP3S1, AQP3, ARHGAP20, ARHGAP39, ARHGAP45, ARPC4, ASGR1, ASH1L, ATMIN, ATP5IF1, ATP9B, ATXN7L3B, B3GNT7, B4GALNT4, BAG3, BCR, BICD1, BIRC6, BOC, BOK, BRD2, BTBD2, C11orf65, C12orf57, C1orf162, CABP4, CACNA2D2, CACNB2, CACNG8, CADM4, CALR, CAPZA1, CAST, CCDC13, CCDC9, CCNQ, CD37, CDC42, CDC42EP2, CDK2AP2, CDK6, CDO1, CELF1, CFAP44, CHI3L2, CHIA, CHST12, CNN3, CNOT2, CNPY2, COL11A1, COL18A1, COL5A2, COL8A1, CPNE1, CRABP1, CREB3L2, CRYGS, CRYZL1, CT45A5, CTDSP2, CXCL14, DBNL, DGKE, DGUOK, DHX57, DNAAF10, DNAJA4, DNAJB11, DNAJC1, DNM2, DPYSL4, DRC3, DUSP19, DZIP3, EHD1, EIF2B2, EIF3H, EIF3L, EIF4E2, EPHB3, EPPK1, ERCC1, ERV3-1, EXOSC4, FAM107A, FAM221A, FBN1, FERMT1, FNBP1L, FSCN1, GET4, GGA1, GPC1, GPN2, GPR156, GPR161, GPR17, GSTO2, GSTP1, H2BC11, HARS1, HDC, HM13, HMBOX1, HOXD1, HSPG2, IFNLR1, IFT52, INPP5D, INTS3, IQCK, ITSN1, JPH2, KDM8, KLHL29, KLRG1, KRT19, KRT5, KRT6A, KRT6C, KRT78, KRTCAP3, L3MBTL1, LBH, LDLRAD2, LFNG, LGALS9, LGMN, LHCGR, LMAN2L, LOXL4, LRP6, LRRC1, LRRC75B, MAML2, MAP1LC3C, MASP1, MECP2, MEIG1, MFAP4, MGLL, MIDEAS, MIGA2, MLEC, MLF2, MORF4L2, MRTFA, MYEOV, NACC2, NDST1, NDUFA11, NDUFB11, NEB, NEDD8-MDP1, NEDD9, NFIA, NFIB, NHSL1, NISCH, NKAIN2, NOP53, NOTCH1, NPRL3, NTNG2, NTRK1, NUDT16, NUDT6, NXN, NYNRIN, OGA, P3H1, PAK5, PAQR6, PAQR7, PBX1, PBX2, PCDHGA6, PCOLCE2, PCSK6, PDIA3, PDLIM1, PFDN1, PI15, PIAS1, PIGM, PIK3R3, PLD5, PLEKHA7, POLN, PPHLN1, PPIB, PROB1, PRR36, PRSS35, PRX, PSMD6, PSME1, PUM1, PXDN, RAB38, RALBP1, RANBP10, RANBP2, RBFOX3, RC3H1, RCOR2, RECK, RGS12, RGS7, RIC8A, RILPL2, RIPOR2, RNF121, RNF38, RPL13, RPL29, RTF2, SAGE1, SCUBE2, SEC24B, SEC24D, SEC63, SEMA3F, SEPTIN11, SERP1, SERPINF1, SIK2, SIRPA, SKI, SLC15A3, SLC16A1, SLC25A48, SLC38A2, SLC51A, SLFN12, SMCO4, SMDT1, SMIM17, SNAPIN, SNIP1, SNX22, SOBP, SOX9, SPAST, SPG7, SPNS3, SPTAN1, SPTY2D1, SSR2, STX5, TARS3, TCF4, TEF, TET3, TFDP2, THAP2, THBS1, TMCO1, TMEM165, TMEM178A, TMEM200A, TMEM214, TNS1, TOPORS, TRO, TTC7A, TXNDC11, UBE2D3, UBXN1, USP38, USP5, VCL, VCP, VEZT, VPS26B, VSTM2L, VWA5B2, WIPI2, WNK3, WNT16, WTIP, WWC3, YWHAB, ZBTB33, ZBTB49, ZC3H11A, ZC3HAV1, ZFP36L2, ZFP37, ZGPAT, ZIC1, ZIC4, ZMYM4, ZMYND8, ZNF174, ZNF214, ZNF286A, ZNF407, ZNF444, ZNF462, ZNF638, ZNF668, ZXDB, ZZEF1

Column: 41598_2020_65638_MOESM4_ESM.xlsx-2_U343_modules-Cluster9
Caption: Supplementary Table S4
Genes (257): AASS, ABCF2, ABT1, ADNP, ADRM1, AGAP6, AMOTL2, ANXA8, APOLD1, AQP2, ARHGEF38, ARL10, ATN1, ATXN1L, B9D2, BAHCC1, BANP, BICRA, BRD1, BRD4, C8orf88, CA9, CACNA2D3, CACTIN, CASKIN2, CCDC12, CCDC124, CCDC142, CCDC188, CCNT2, CD200, CEP170B, CHMP7, CHRNA10, CKAP4, CKB, CNKSR3, CNPY4, CRELD2, CRK, CSAD, CTBP1, CTDP1, DCUN1D5, DDX3Y, DLL1, DMAP1, DMTF1, DNAAF1, DNAJC7, DOCK2, DPYSL3, DTX2, DVL1, DYNLL1, E4F1, EGF, EHBP1L1, EHD4, EHMT1, EIF4ENIF1, ELAC2, EPHB4, ERF, FAM229A, FBXL8, FHDC1, FIZ1, FLAD1, FNBP1, FOXG1, FOXL2, FOXP4, FTSJ3, GABRP, GAPDH, GDPD3, GJC2, GNRH1, GOLGA8A, GOLGA8B, GPAA1, GSDMB, GSTM2, GTF2F1, HDAC7, HEXIM1, HIVEP1, HOATZ, HOXB3, HOXD9, HSF1, HSPB6, HSPBP1, INTS11, KCNB1, KDM2A, KDM3B, KIAA2013, KLC1, KLHL25, KLHL26, KMT2B, KMT2D, KRT6B, KXD1, LASP1NB, LENG8, LHX9, LPAR6, LRRC37A, LTB4R, MAML1, MAP2K7, MAPK8IP3, MCCC2, MEN1, MEX3A, MGAT1, MLLT1, MMP25, MRPL12, MRPL20, MRPL28, MRPL38, MRPL4, MYLIP, MZT2A, NACC1, NAIF1, NARF, NCLN, NELFCD, NFE2L3, NFIC, NFKB1, NFKBIZ, NOSIP, NUAK1, NUBP2, OGFR, PARK7, PARP16, PAX6, PCDH19, PCSK7, PDGFB, PDIA4, PEAK1, PFKL, PHAF1, PHC2, PHKA2, PIN4, PINLYP, PLA2G4E, PLXNA1, POLR2A, POLR2E, POLR2J3, POM121C, PPM1F, PPP2R1B, PPP2R2A, PRAM1, PRKCSH, PRPF6, PRR12, PSMA5, PTGFR, PTK6, RBM42, RBM5, RCCD1, REPIN1, REPS1, RFX1, RNF126, RPL13A, RPL23, RPL7A, RPLP1, RPLP2, RPS13, RPS17, RPS21, RPS6KB2, RSRP1, SCAF1, SEC13, SEC16A, SELENOW, SEMA4A, SEPTIN8, SETD1B, SH3GL1, SHROOM3, SIRT7, SLC14A2, SLC25A29, SLC52A1, SLC9D1, SLX9, SNAPC4, SNX7, SPACA6, SPSB3, SPTBN5, SRCAP, SRF, SSH2, TAF1C, TBC1D10B, TENM3, TEPSIN, TEX19, TJP1, TLE5, TLL1, TNRC6A, TOR4A, TPH1, TPM4, TRABD, TRIM41, TRIM56, TSSC4, TXNIP, TXNL4B, UBE2J2, UBR5, USF1, VAMP1, VMP1, VSTM5, VWCE, WAS, WASF2, WDR18, WDR44, WDR5B, XAB2, YJU2B, ZBTB5, ZMIZ2, ZNF275, ZNF276, ZNF3, ZNF512B, ZNF586, ZNF608, ZNF628, ZNF646, ZNF777, ZNF844, ZRSR2, ZSCAN5C

Column: 41598_2020_65638_MOESM4_ESM.xlsx-2_U343_modules-Cluster10
Caption: Supplementary Table S4
Genes (173): ABHD12, ABHD18, ACE, ADAMTS16, ADSS2, ALG6, ANKRD40, ANKS1B, APMAP, ARHGAP32, ARL5B, ARPC1A, ATP11A, BAG2, BAIAP2L1, BTC, BUD23, C17orf58, C22orf39, C6orf136, CADPS, CASP6, CDPF1, CEBPG, CEP250, CHDH, CHST4, CLDN11, CNPY3, CNTN1, COLGALT1, COX17, CTSC, CYC1, DCBLD1, DDX52, DHRS11, DHTKD1, DNAH5, DNAJA3, DNAJB7, DOK3, DPM2, DPYD, DTX3L, DYRK2, EBAG9, EFCAB5, EGFL6, EIF2S2, EIF4EBP1, EIF6, EMX1, EPOR, FAM107B, FAP, FH, FLNB, FTSJ1, GALNT1, GK5, GOT2, GTF2IRD1, GTF3C3, HDHD5, HEATR6, HOXB13, HOXD8, HTRA2, IGSF1, ILDR2, IMPA1, JAG1, KAT6B, KATNB1, KIF9, KLHL34, LMTK2, LPGAT1, LY6E, MAPK9, MARS2, MDGA1, MECOM, MED26, MFN2, MGME1, MICAL2, MIPOL1, MITF, MMP7, MPP1, MPP7, MRPL21, MRPL27, MRPL58, MRPS14, MUS81, MYO1E, NAA35, NBPF1, NEDD4, NIBAN1, NME6, NPHP4, NXPH4, PADI4, PARP12, PCIF1, PFDN2, PGAP2, PI16, PI4KA, PIGO, PLIN5, PMM1, POMT2, PPIE, PPIL2, PPP1R26, PRELID2, PRICKLE4, PRPSAP1, PSAT1, PTGR3, PTS, PYURF, QTMAN, RCE1, RHEB, RNF220, RPP25, RXYLT1, SAMHD1, SDE2, SEC61A2, SERTAD2, SHMT2, SIPA1, SLC36A4, SLC4A7, SLC7A1, SMARCC2, SMARCD2, SNAP91, SNX5, SPCS3, SPOCD1, TAF3, TAF6, TM4SF19, TMCC2, TMCO6, TMEM254, TMEM62, TMEM67, TNFRSF12A, TNPO3, TRIM65, TRMT10A, TUBE1, TUBG2, TXN, U2AF1L4, UBE3C, UCKL1, ULK4, UNK, UQCC2, USP36, YARS2, YRDC, ZNHIT3

Column: 41598_2020_65638_MOESM4_ESM.xlsx-2_U343_modules-Cluster11
Caption: Supplementary Table S4
Genes (49): AFAP1, AFG2B, ALDH18A1, AMIGO3, AXIN2, CCNA1, CLSTN1, EIF3F, EYS, FAF2, FSTL1, GFUS, HACL1, HOXB5, HSP90B1, LRRC47, LTBP1, LYPD1, MAMDC2, MRPS9, NIPBL, PIK3R4, PKP2, PSMA4, PSMD13, PTPRG, RAB34, RBIS, RBM15B, RBM23, RPL15, RPS24, RPS8, RSRC2, RTRAF, SAXO2, SEPTIN10, SF3B1, SLC25A48, SMARCA2, SON, SPDYA, SURF4, TCF12, TMEM31, TNK1, VDR, WDR33, ZRANB2

Column: 41598_2020_65638_MOESM4_ESM.xlsx-3_M2_hubgenes-U251_M2
Caption: Supplementary Table S4
Genes (761): ABCE1, ABCF2, ACAT2, ACLY, ACTL6A, ADAT2, ADGRA3, AFG2B, AFG3L2, AGFG1, AIRIM, AK2, AKAP7, ALKBH3, ALKBH8, AMD1, ANGEL2, ANKRD40, ANP32B, ANP32E, APEX1, APIP, ARHGAP19, ARL4A, ARSB, ASNSD1, ATG12, ATP1B3, ATP2A2, ATP5PB, AZIN1, B3GALNT1, BAG2, BAG5, BARD1, BCCIP, BCL2, BCL2L2, BCLAF1, BICRAL, BLTP3B, BMAL2, BMI1, BOD1, BRD2, BRD7, BRIX1, BRPF3, BTBD10, BTF3L4, BTG3, BUB3, C12orf75, C17orf58, C17orf75, C1QBP, C4orf46, C6orf120, C6orf62, C9orf40, CABLES1, CACYBP, CALM1, CALM2, CANX, CAPN2, CAPZA1, CASC3, CASP2, CAV1, CAV2, CBFB, CCDC43, CCDC47, CCDC59, CCNB1IP1, CCNJ, CCT2, CCT3, CCT4, CCT5, CCT6A, CCT8, CD274, CDC23, CDCA3, CDK1, CDK12, CDV3, CENPI, CEP89, CFL2, CHEK1, CHORDC1, CHRAC1, CHUK, CISD1, CLEC2B, CMPK1, CMSS1, CNBP, CNOT7, CNRIP1, CNTN1, COA7, COIL, COPRS, COPS3, COPS8, COQ2, COQ7, CORO1C, CRCP, CRIM1, CRLF3, CRYZ, CS, CSE1L, CSKMT, CSNK2A1, CTCF, CTPS1, CUL4B, CUTC, CWF19L1, CYB5B, CYCS, DAW1, DAZAP2, DCAF13, DCAF17, DCTN6, DDIAS, DDX10, DDX18, DDX20, DDX21, DDX27, DDX3X, DDX47, DDX59, DENR, DEPDC1B, DGKG, DHX33, DHX9, DIABLO, DIMT1, DIS3L, DKC1, DNAJC17, DNAJC7, DNTTIP2, DPH3, DPH5, DPY30, DRAM1, DRC9, DTD2, DTWD1, DTWD2, DUS4L, DYNC1LI1, DYRK1A, EAF1, EARS2, EBPL, ECHDC1, EEF1A1, EEF1E1, EI24, EIF1AD, EIF1B, EIF2A, EIF2B3, EIF2B5, EIF2S1, EIF2S3B, EIF3J, EIF4A1, EIF4E, EIF4G2, EIF5, EIF5A2, EIF5AL1, ELOA, EMG1, EN1, ENOPH1, EPC1, EPC2, ERH, ESD, EXO5, EXOG, EXOSC2, EXOSC6, EZH2, F2R, F2RL1, FAIM, FAM168B, FAM204A, FAM216A, FARSB, FBXO45, FDFT1, FEZ2, FH, FIGNL1, FLVCR1, G3BP1, GABPB1, GABPB2, GAR1, GCLM, GEMIN5, GEMIN6, GFM1, GGCT, GLRX2, GLRX3, GNA13, GNAI3, GNG12, GNL3, GNPDA1, GNPDA2, GNPNAT1, GOSR1, GPAT3, GPATCH11, GPATCH4, GPD2, GRPEL1, GSR, GTF2A2, GTF3C4, GTPBP4, H2AZ1, H2AZ2, HACD3, HAUS2, HCCS, HEMK2, HMGB1, HMGB3, HMGCR, HMGCS1, HMGXB4, HNRNPA3, HNRNPAB, HNRNPD, HNRNPDL, HNRNPK, HNRNPL, HNRNPU, HPRT1, HSD17B7, HSP90AA1, HSP90AB1, HSPA9, HSPD1, HSPE1, HUS1, ICMT, IDI1, IFRD1, ILF2, ING3, INSYN2B, IPO5, ISOC1, ITGB3BP, JADE1, JKAMP, JRK, KANSL2, KARS1, KAT5, KAT7, KATNAL1, KATNBL1, KBTBD8, KCMF1, KCNH5, KCNJ2, KCNQ5, KCTD1, KCTD12, KIF13A, KIF23, KPNA3, KPNB1, L2HGDH, LAMTOR3, LANCL2, LARP1, LAYN, LDHB, LIFR, LIG3, LIN52, LLPH, LMO3, LRP8, LRR1, LRRFIP1, LSM5, LTV1, LYAR, LYRM2, LZIC, MAGOHB, MAK16, MAP2K4, MAPK1IP1L, MAPK6, MAPKAPK5, MAPRE1, MARCHF5, MARCKS, MAT2A, MAT2B, MBNL1, MCL1, MCM9, MCUB, ME2, MEAF6, MED17, MED4, MED6, MEIS2, MELK, MESD, MET, METAP1, METAP2, METTL3, METTL4, MIS12, MIS18A, MKKS, MLLT11, MMGT1, MOB4, MOCS2, MPHOSPH10, MPHOSPH6, MRPL1, MRPL13, MRPL20, MRPL3, MRPL30, MRPL32, MRPL35, MRPL42, MRPL47, MRPL50, MRPS10, MRPS23, MRPS30, MRPS35, MRPS5, MRRF, MSANTD3, MSL3, MSMO1, MTFR1, MTIF2, MTMR2, MTMR4, MTX3, MYBL1, NAA15, NAA50, NANP, NAP1L2, NARS2, NBN, NCBP2, NCOA5, NDC1, NDUFAF4, NECAP1, NEDD4, NEGR1, NEXN, NGDN, NIFK, NIP7, NLN, NME6, NMT1, NOC3L, NOCT, NOL10, NOL11, NOLC1, NOM1, NOP14, NOP56, NOP58, NPM1, NRAS, NRF1, NRG1, NSD2, NSDHL, NSMAF, NSRP1, NSUN2, NUCKS1, NUCLEOLIN, NUDT15, NUP153, NUP50, NUP54, NUSAP1, ODC1, OPN3, ORMDL1, OSER1, PA2G4, PABIR2, PAICS, PAK1IP1, PANK2, PANK3, PARPBP, PAXIP1, PBDC1, PBK, PCBP2, PCLO, PCMT1, PDCD2, PDCD5, PDCL3, PDE12, PDGFC, PEG10, PFDN1, PGGT1B, PGRMC2, PHAX, PHF14, PHF19, PHF5A, PITPNB, PKNOX1, PKP2, PLEKHA3, PLK4, PLPBP, PNO1, PNPT1, PNRC2, POGK, POGLUT1, POGLUT3, POLE3, POLR1B, POLR1F, POLR1G, POLR3C, POLR3D, POLR3F, PPAT, PPIA, PPID, PPIE, PPIL1, PPIP5K2, PPP1CC, PPP1R8, PPP2CA, PPP2CB, PPP2R3C, PPP2R5E, PPP3CB, PPP3CC, PPP3R1, PPT1, PPTC7, PRDM4, PRDX3, PRKAB2, PRKAG2, PRMT3, PSMA3, PSMC6, PSMD1, PSMD11, PSMD12, PSME3, PSMG1, PTDSS1, PTGES3, PTP4A1, PTPN2, PTPN9, PTTG1, PUM3, PURB, PWP1, PYROXD1, QRSL1, QTMAN, QTRT2, RAB21, RABGGTB, RAD1, RAD23B, RAD51AP1, RAD51C, RAN, RANBP9, RAP1GDS1, RAP2A, RASAL2, RBM18, RBM22, RBM25, RBM3, RBM34, RCC1, RCL1, RDH10, REPS1, RFC5, RFK, RGS4, RHOBTB3, RIOK1, RIOX2, RLIG1, RMI1, RND3, RNF115, RNF168, RNF182, RP9, RPF1, RPF2, RPIA, RPL14, RPL22L1, RPL23, RPL41, RPL7L1, RPP14, RPS4Y1, RPS7, RRAS2, RRM1, RRM2, RRP15, RRP36, RSL1D1, RTCB, RXYLT1, RYR2, SAE1, SAYSD1, SBDS, SCFD1, SCO1, SECISBP2, SEH1L, SEMA3D, SEPHS1, SEPTIN11, SERP1, SET, SETD9, SFPQ, SKA2, SKA3, SLC16A2, SLC25A15, SLC25A16, SLC25A19, SLC25A32, SLC30A1, SLC36A4, SLC71A1, SLC9A6, SMAD2, SMAD3, SMAGP, SMARCD1, SMC2, SMG8, SMIM15, SMIM7, SMNDC1, SNRNP40, SNRPB2, SNRPD1, SNRPD3, SNX12, SOX11, SP1, SP3, SPC25, SPCS3, SPIN1, SPIN4, SQLE, SRSF1, SRSF2, SRSF3, SRSF8, SSRP1, STAG1, STAMBPL1, STARD7, STEEP1, STIP1, STS, SUGT1, SUPT16H, SUV39H1, SUV39H2, SVBP, SYS1, TAF1D, TAF4B, TAF5L, TAF9, TAF9B, TATDN1, TCP1, TCP11L1, TDP2, TEX261, TEX30, TFAM, TFAP2C, TFRC, THAP12, THG1L, THOC5, TIMCC, TIMM17A, TIMM8A, TIPIN, TIPRL, TMA16, TMEM126B, TMEM167B, TMEM185B, TMEM209, TMEM267, TMEM87A, TMEM97, TMPO, TOMM20, TOMM40L, TOMM70, TPMT, TRA2A, TRIAP1, TRIM13, TRIO, TRIP13, TRMO, TSEN15, TSEN2, TSN, TSR1, TTC27, TTC5, TTF1, TTF2, TTL, TXNRD1, TYW3, UAP1, UBC, UBE2D2, UBE2D3, UBE2D4, UBE2F, UBE2G1, UBE2G2, UBE2I, UBE2T, UBE2Z, UBE3C, UBP1, UBQLN1, UFM1, UMPS, UQCRFS1, URB2, USP1, USP16, USP39, UTP14A, UTP15, UTP18, UTP23, UTP25, VBP1, VDAC3, VEZF1, VMA12, VMA21, VPS33A, VPS36, WARS2, WDFY1, WDR12, WDR3, WDR36, WDR43, WDR73, WDR82, WSB2, XRCC5, XRCC6, YEATS4, YRDC, YWHAB, YWHAH, ZBTB14, ZBTB24, ZBTB3, ZFP91, ZFX, ZMPSTE24, ZMYM6, ZMYND11, ZNF121, ZNF124, ZNF146, ZNF180, ZNF200, ZNF26, ZNF263, ZNF266, ZNF317, ZNF326, ZNF365, ZNF551, ZNF559, ZNF566, ZNF586, ZNF593, ZNF639, ZNF655, ZNF699, ZNF726, ZNF765, ZNF830, ZNHIT6, ZW10, ZWINT

Column: 41598_2020_65638_MOESM4_ESM.xlsx-3_M2_hubgenes-U343_M2
Caption: Supplementary Table S4
Genes (1283): AAAS, ABCB10, ABCE1, ABI2, ACBD7, ACD, ACIN1, ACP1, ACTL6A, ACYP1, ADAMTS15, ADCY3, ADD2, ADGRA3, ADSL, AFG2A, AHCTF1, AHCY, AK2, AKAP1, AKAP5, AKAP7, AKT1, ALDH7A1, ALG10, ALG8, ALYREF, AMD1, AMER1, ANAPC1, ANAPC4, ANAPC5, ANAPC7, ANLN, ANP32A, ANP32B, ANP32E, APEX2, APH1A, APIP, APOBEC3B, APPL1, ARF6, ARHGAP10, ARHGAP11A, ARHGAP11B, ARHGAP19, ARHGAP22, ARHGAP33, ARHGEF39, ARL13B, ARL6IP6, ARMC6, ARPC5L, ARSB, ASF1B, ASNSD1, ASPM, ASRGL1, ASXL1, ATAD2, ATAD3B, ATAD5, ATL3, ATP11C, ATP13A3, ATP8B1, AUNIP, AURKA, AURKB, AXL, AZIN1, B4GALT5, BARD1, BAZ1A, BAZ1B, BCCIP, BCL7C, BCLAF1, BIRC5, BLM, BMAL2, BNIP1, BORA, BRCA1, BRCA2, BRD7, BRI3BP, BRIP1, BRIX1, BRPF1, BTBD3, BUB1, BUB1B, BUB3, BUD13, BZW2, C11orf24, C11orf98, C18orf54, C1QBP, C1orf174, C2CD3, C4orf46, C5, C5orf34, C8orf33, C9orf40, CABLES2, CACYBP, CALM3, CALML4, CAMKK2, CAND2, CARHSP1, CASP2, CASP8AP2, CAV1, CBFB, CBR3, CBX1, CBX2, CBX3, CBX5, CCAR1, CCDC138, CCDC14, CCDC15, CCDC34, CCDC59, CCDC74B, CCDC82, CCDC85B, CCDC88A, CCNA2, CCNB1, CCNB2, CCNE1, CCNE2, CCNF, CCP110, CCSAP, CCT3, CCT5, CCT6A, CD320, CDC20, CDC25A, CDC25B, CDC25C, CDC45, CDC5L, CDC6, CDC7, CDCA2, CDCA3, CDCA4, CDCA5, CDCA7, CDCA7L, CDCA8, CDK1, CDK14, CDK2, CDK4, CDK5RAP1, CDK5RAP2, CDKN2AIP, CDKN2D, CDKN3, CDR2L, CDT1, CENPA, CENPC, CENPE, CENPF, CENPH, CENPI, CENPK, CENPL, CENPM, CENPN, CENPO, CENPP, CENPQ, CENPT, CENPU, CENPW, CEP128, CEP135, CEP15, CEP152, CEP192, CEP295, CEP44, CEP55, CEP57, CEP57L1, CEP72, CEP76, CEP78, CEP85, CEP89, CEP95, CEP97, CETN3, CFAP20, CFP, CGGBP1, CHAC2, CHAF1A, CHAF1B, CHAMP1, CHEK1, CHML, CHRAC1, CHRNA5, CHSY1, CHUK, CIP2A, CIT, CKAP2, CKAP2L, CKAP5, CKLF, CKS1B, CKS2, CLN6, CLSPN, CMC2, CMPK1, CMSS1, CNBP, CNIH2, CNTLN, CNTRL, CNTROB, COA4, COMMD4, COPS3, COQ2, CPAP, CPSF3, CPSF7, CRLF3, CSE1L, CSK, CSTF2, CSTF2T, CTCF, CTDSPL2, CTNNAL1, CTPS1, CWF19L1, DAZAP1, DBF4, DBF4B, DBR1, DCAF1, DCAF15, DCAF16, DCK, DCLRE1B, DCLRE1C, DCPS, DCTPP1, DDIAS, DDX11, DDX18, DDX20, DDX21, DDX23, DDX39A, DDX46, DDX50, DEK, DENR, DEPDC1, DEPDC1B, DERA, DHFR, DHODH, DHX33, DHX9, DIAPH3, DIMT1, DKC1, DLGAP5, DLX1, DNA2, DNAJC2, DNAJC9, DNM1L, DNMT3B, DOLPP1, DONSON, DOT1L, DPF1, DPH7, DPY19L4, DSN1, DTL, DTYMK, DUSP12, DUSP7, DUT, DYNC2I2, DYNLT2B, DZIP1L, E2F1, E2F8, EBNA1BP2, ECT2, EED, EFHC1, EIF1AX, EIF2A, EIF2B1, EIF2S1, EIF3B, EIF3J, EIF4A1, EIF4A3, EIF5, EIF5AL1, ELAVL1, ELOA, EMC8, EME1, EMP2, ENO1, ENOSF1, EPB41L2, EPB41L4B, ERCC6L, ERH, ERI1, ERI2, ERLIN1, ESCO2, ESPL1, ETS2, EVA1A, EXO1, EXOSC10, EXOSC2, EXOSC3, EXOSC6, EXOSC8, EXOSC9, EZH2, FAABTP, FAAP24, FAM111A, FAM111B, FAM13B, FAM161A, FAM20B, FAM216A, FAM222A, FAM76B, FANCA, FANCB, FANCC, FANCD2, FANCE, FANCG, FANCI, FANCL, FANCM, FAR1, FARSB, FBL, FBXO45, FBXO5, FCF1, FEN1, FHOD3, FIRRM, FKBP5, FN3KRP, FOSL1, FOXJ2, FOXM1, FOXRED1, FUS, GABPB1, GADD45B, GAR1, GART, GAS2L3, GCFC2, GDI2, GEMIN2, GEMIN4, GEMIN6, GEN1, GGCT, GINS1, GINS2, GINS3, GINS4, GJC1, GLI2, GLI3, GLO1, GLUD1, GMNN, GMPPB, GMPS, GNL3, GNPNAT1, GPAM, GPATCH11, GPATCH4, GPD2, GPN3, GPR137C, GPRIN1, GPSM2, GRPEL1, GRWD1, GSTCD, GTF2H3, GTF3C2, GTPBP1, GTPBP8, GTSE1, GUSB, H2AX, H2AZ1, H2AZ2, HASPIN, HAT1, HAUS1, HAUS2, HAUS3, HAUS5, HAUS6, HAUS8, HDAC2, HDGF, HELLS, HILPDA, HIRIP3, HJURP, HMBS, HMGA1, HMGB1, HMGB2, HMGN1, HMGN2, HMGXB4, HMMR, HNRNPA0, HNRNPA1, HNRNPA2B1, HNRNPA3, HNRNPAB, HNRNPC, HNRNPD, HNRNPDL, HNRNPF, HNRNPH1, HNRNPH3, HNRNPR, HNRNPU, HNRNPUL1, HNRNPUL2, HPF1, HPRT1, HROB, HSP90AA1, HSPA14, HSPA8, HSPD1, HTATSF1, ICA1L, ICMT, IER3IP1, IFRD2, IFT22, IFT25, ILF2, ILF3, ILKAP, IMP4, IMPDH2, INCENP, ING1, ING2, ING5, INTS7, INTS8, IPO11, IPO4, IPO5, IPO7, IPO9, IQGAP3, ISG20L2, ITFG2, ITGB3BP, ITPRID2, JADE3, KANSL2, KARS1, KAT8, KATNA1, KATNBL1, KBTBD8, KCTD15, KDM1A, KHK, KHSRP, KIAA1958, KIF11, KIF14, KIF15, KIF18A, KIF18B, KIF20A, KIF20B, KIF22, KIF23, KIF24, KIF2A, KIF2C, KIF4A, KIF4B, KIFC1, KLHL23, KMT5A, KNL1, KNSTRN, KNTC1, KPNA2, KPNB1, KRI1, KRR1, L2HGDH, LANCL2, LARP1B, LARP7, LBR, LDHA, LEF1, LETM1, LHX2, LIG1, LIN9, LMF2, LMNB1, LMNB2, LRR1, LRRC40, LRRC45, LRRC8C, LRRCC1, LRTOMT, LSM14A, LSM14B, LSM2, LSM3, LSM4, LSM5, LSM6, LYAR, LYPD6, MACROH2A1, MAD2L1, MAD2L2, MAGI3, MAGOH, MAGOHB, MANEAL, MAPRE1, MARCKS, MASTL, MATR3, MBD2, MBNL1, MBNL3, MCM10, MCM2, MCM3, MCM4, MCM5, MCM6, MCM7, MCM8, MCM9, MCMBP, MCMDC2, MDC1, MEA1, MED21, MED30, MELK, MESD, METAP1, METAP2, METTL1, METTL16, METTL17, METTL3, METTL9, MEX3D, MICAL3, MIS12, MIS18A, MIS18BP1, MKI67, MLH1, MMS22L, MND1, MNS1, MOK, MPHOSPH9, MPRIP, MRE11, MRGBP, MRM2, MRPL17, MRPL18, MRPL22, MRPL3, MRPL30, MRPS2, MRPS26, MRPS27, MRTO4, MSH2, MSH6, MSL3, MTAP, MTBP, MTCL2, MTERF3, MTFR2, MTHFD1, MTHFD1L, MTRR, MXD3, MYB, MYBBP1A, MYBL1, MYBL2, MYC, MYEF2, MYH10, MYO19, MZT1, N4BP2, NAA10, NAA15, NAA16, NAA40, NAA50, NABP2, NAE1, NAP1L1, NAP1L4, NASP, NAV2, NBN, NCAPD2, NCAPD3, NCAPG, NCAPG2, NCAPH, NCAPH2, NCBP1, NCBP3, NCEH1, NCOA5, NDC1, NDC80, NEDD1, NEGR1, NEIL3, NEK2, NEMP1, NET1, NETO2, NFATC2IP, NFYA, NFYB, NGDN, NIF3L1, NIFK, NIN, NIP7, NIPA2, NLE1, NOD1, NOL10, NOL11, NOL12, NOLC1, NOM1, NONO, NOP14, NOP16, NOP2, NOP56, NOP58, NOPCHAP1, NOX4, NPM1, NPM3, NR2C2, NR2C2AP, NRF1, NRGN, NSD2, NSD3, NSL1, NSMCE4A, NSUN2, NT5C3A, NTMT1, NUCKS1, NUCLEOLIN, NUDCD1, NUDCD2, NUDT1, NUDT15, NUDT21, NUF2, NUP107, NUP153, NUP155, NUP160, NUP188, NUP205, NUP35, NUP37, NUP43, NUP50, NUP54, NUP62, NUP85, NUP88, NUP93, NUP98, NUSAP1, NVL, NXT1, NXT2, OARD1, OAS3, OBI1, ODC1, ODF2, OIP5, OLA1, ORC1, ORC6, OSBPL6, OSGEP, OTUD6B, PA2G4, PABIR2, PABPC1, PABPC4, PABPN1, PAICS, PAK1IP1, PAK2, PAQR4, PARP1, PARP2, PARPBP, PASK, PAXIP1, PAXX, PBK, PBX3, PCBP1, PCBP2, PCGF6, PCLAF, PCNA, PCNT, PDCD2, PDCD5, PDE7A, PDIK1L, PDS5A, PDS5B, PDSS1, PFAS, PGAM5, PGM2, PGP, PHF19, PHF2, PHF5A, PHIP, PHTF2, PIF1, PIGA, PIMREG, PINX1, PITHD1, PITPNB, PKMYT1, PKN3, PKP4, PLAGL2, PLK1, PLK4, PLP2, PNN, PNO1, PNP, POC1A, POC5, POFUT1, POGLUT2, POGLUT3, POLA1, POLA2, POLD1, POLD2, POLD3, POLE, POLE2, POLE3, POLE4, POLQ, POLR1E, POLR1F, POLR1G, POLR2D, POLR2H, POLR2I, POLR3K, POP7, PPA1, PPAT, PPIF, PPIH, PPIL1, PPM1G, PPP1CC, PPP2CA, PPP2R5D, PPP4R1, PPP5C, PPP6R3, PPRC1, PRC1, PRIM1, PRIM2, PRIMPOL, PRKDC, PRKRA, PRMT3, PRMT5, PROSER2, PRPF3, PRPF38A, PRPF4, PRPF8, PRPS1, PRR11, PSIP1, PSMA2, PSMC3, PSMC3IP, PSME3IP1, PSMG2, PSMG3, PSPC1, PSRC1, PTBP1, PTDSS1, PTGES3, PTMA, PTP4A2, PTPN2, PTTG1, PUM2, PUM3, PUS7, PXMP2, QSOX2, QTRT2, RABEPK, RABL3, RACGAP1, RAD1, RAD18, RAD21, RAD23B, RAD51, RAD51AP1, RAD51C, RAD54B, RAD54L, RAF1, RAN, RANBP1, RAPGEF6, RASSF1, RBBP4, RBBP7, RBBP8, RBFA, RBL1, RBM12, RBM17, RBM25, RBM28, RBM8A, RBMX, RCC1, RCOR1, RDX, RECQL4, RELT, RFC1, RFC2, RFC3, RFC4, RFC5, RFLNB, RFT1, RFWD3, RHBDL3, RHNO1, RHOA, RHOBTB2, RIF1, RIOK1, RLIG1, RMI1, RMI2, RNASEH2A, RNASEH2B, RNASEH2C, RNF138, RNF145, RNF26, RNF4, RNPS1, ROCK2, RPA1, RPA2, RPA3, RPIA, RPL14, RPL36A, RPLP0, RPS26, RPS27A, RPS6KA5, RRM1, RRM2, RRP1B, RRP7A, RRP9, RRS1, RTKN2, RTL6, RTTN, RUMY1, RUMY2, RUMY4, RUNX1, RUVBL1, RUVBL2, SAAL1, SACK1D, SAE1, SAMD1, SAP130, SAPCD2, SART3, SASS6, SAXO6, SCAF4, SCLT1, SCML2, SDC4, SEH1L, SENP1, SENP3, SEPHS1, SERBP1, SET, SETD3, SETD6, SF1, SF3A1, SF3A3, SF3B3, SFMBT1, SFXN2, SGO1, SGO2, SHCBP1, SIMC1, SIN3A, SIRT1, SKA2, SKA3, SKP2, SLBP, SLC19A1, SLC25A19, SLC25A24, SLC25A5, SLC29A1, SLC43A3, SLC4A8, SLC5A6, SLC71A2, SLF1, SLFN11, SLFN13, SMAGP, SMC1A, SMC2, SMC3, SMC4, SMC5, SMC6, SMCHD1, SMG5, SMG9, SMTN, SMYD2, SMYD4, SNRNP25, SNRNP40, SNRNP48, SNRPA, SNRPA1, SNRPB, SNRPD1, SNRPD3, SNRPE, SNRPF, SNRPG, SNX24, SP1, SP3, SP4, SPAG5, SPATA33, SPC24, SPC25, SPCS2, SPDL1, SPECC1L, SPICE1, SPIN4, SPINDOC, SPOPL, SRGAP2B, SRM, SRP9, SRPK1, SRRM1, SRRT, SRSF10, SRSF2, SRSF3, SRSF4, SRSF7, SSB, SSRP1, STAG1, STAMBPL1, STARD3NL, STARD8, STAU1, STIL, STIM2, STK24, STMN1, STRIP2, STX2, STXBP6, SUMO2, SUPT16H, SUV39H1, SUV39H2, SVIP, SYNCRIP, TACC1, TACC3, TAF1A, TAF1D, TAF5, TAF5L, TAF9B, TARDBP, TBC1D1, TBC1D31, TCEANC2, TCERG1, TCF19, TCF3, TCHP, TCOF1, TCP1, TDP1, TEAD4, TEDC1, TEDC2, TEK, TEX30, TFAM, TFDP1, TFPI2, TGDS, THAP12, THAP4, THG1L, THOC6, THOC7, THOP1, THRAP3, TICRR, TIMCC, TIMELESS, TIMM21, TIMM50, TIPE1, TIPIN, TK1, TLCD3A, TM4SF1, TMA16, TMEM106C, TMEM107, TMEM109, TMEM11, TMEM18, TMEM201, TMEM237, TMEM243, TMPO, TOE1, TOMM40, TOMM5, TONSL, TOP2A, TOP3A, TOPBP1, TOR3A, TP73, TPI1, TPM3, TPRKB, TPX2, TRA2B, TRAIP, TRIM24, TRIM28, TRIM59, TRIP13, TRMT1, TRMU, TROAP, TSEN2, TSEN54, TSN, TSR1, TTC13, TTF1, TTF2, TTI1, TTK, TTLL12, TUBA1B, TUBB, TUBB4B, TUBGCP3, TXLNG, TXNL4A, TYMS, U2AF2, U2SURP, UAP1, UBA2, UBA5, UBE2C, UBE2D2, UBE2G2, UBE2I, UBE2N, UBE2T, UBE2V2, UBIAD1, UBR7, UBTF, UCHL5, UCK2, UGGT1, UHRF1, UHRF2, UMPS, UNG, UPF3A, UPF3B, URB2, USP1, USP10, USP12, USP13, USP16, UTP11, UTP4, VBP1, VCF2, VCPKMT, VKORC1, VKORC1L1, VRK1, WBP11, WDHD1, WDR3, WDR5, WDR53, WDR62, WDR75, WDR76, WEE1, WRAP53, WRNIP1, WWC1, WWC2, XPO1, XPO4, XPO5, XRCC1, XRCC2, XRCC3, XRCC4, XRCC5, XRCC6, XRN2, YEATS4, YWHAE, YWHAH, YY2, ZBTB2, ZBTB44, ZC3H14, ZDHHC6, ZGRF1, ZIK1, ZMYND19, ZNF101, ZNF107, ZNF180, ZNF26, ZNF266, ZNF273, ZNF326, ZNF367, ZNF395, ZNF511, ZNF519, ZNF530, ZNF551, ZNF639, ZNF649, ZNF689, ZNF714, ZNF726, ZNF738, ZNF850, ZNF93, ZNRF2, ZW10, ZWILCH, ZWINT

Column: 41598_2020_65638_MOESM4_ESM.xlsx-3_M2_hubgenes-U251_U343_M2_Common
Caption: Supplementary Table S4
Genes (265): ABCE1, ACTL6A, ADGRA3, AK2, AKAP7, AMD1, ANP32B, ANP32E, APIP, ARHGAP19, ARSB, ASNSD1, AZIN1, BARD1, BCCIP, BCLAF1, BMAL2, BRD7, BRIX1, BUB3, C1QBP, C4orf46, C9orf40, CACYBP, CASP2, CAV1, CBFB, CCDC59, CCT3, CCT5, CCT6A, CDCA3, CDK1, CENPI, CEP89, CHEK1, CHRAC1, CHUK, CMPK1, CMSS1, CNBP, COPS3, COQ2, CRLF3, CSE1L, CTCF, CTPS1, CWF19L1, DDIAS, DDX18, DDX20, DDX21, DENR, DEPDC1B, DHX33, DHX9, DIMT1, DKC1, EIF2A, EIF2S1, EIF3J, EIF4A1, EIF5, EIF5AL1, ELOA, ERH, EXOSC2, EXOSC6, EZH2, FAM216A, FARSB, FBXO45, GABPB1, GAR1, GEMIN6, GGCT, GNL3, GNPNAT1, GPATCH11, GPATCH4, GPD2, GRPEL1, H2AZ1, H2AZ2, HAUS2, HMGB1, HMGXB4, HNRNPA3, HNRNPAB, HNRNPD, HNRNPDL, HNRNPU, HPRT1, HSP90AA1, HSPD1, ICMT, ILF2, IPO5, ITGB3BP, KANSL2, KARS1, KATNBL1, KBTBD8, KIF23, KPNB1, L2HGDH, LANCL2, LRR1, LSM5, LYAR, MAGOHB, MAPRE1, MARCKS, MBNL1, MCM9, MELK, MESD, METAP1, METAP2, METTL3, MIS12, MIS18A, MRPL3, MRPL30, MSL3, MYBL1, NAA15, NAA50, NBN, NCOA5, NDC1, NEGR1, NGDN, NIFK, NIP7, NOL10, NOL11, NOLC1, NOM1, NOP14, NOP56, NOP58, NPM1, NRF1, NSD2, NSUN2, NUCKS1, NUCLEOLIN, NUDT15, NUP153, NUP50, NUP54, NUSAP1, ODC1, PA2G4, PABIR2, PAICS, PAK1IP1, PARPBP, PAXIP1, PBK, PCBP2, PDCD2, PDCD5, PHF19, PHF5A, PITPNB, PLK4, PNO1, POGLUT3, POLE3, POLR1F, POLR1G, PPAT, PPIL1, PPP1CC, PPP2CA, PRMT3, PTDSS1, PTGES3, PTPN2, PTTG1, PUM3, QTRT2, RAD1, RAD23B, RAD51AP1, RAD51C, RAN, RBM25, RCC1, RFC5, RIOK1, RLIG1, RMI1, RPIA, RPL14, RRM1, RRM2, SAE1, SEH1L, SEPHS1, SET, SKA2, SKA3, SLC25A19, SMAGP, SMC2, SNRNP40, SNRPD1, SNRPD3, SP1, SP3, SPC25, SPIN4, SRSF2, SRSF3, SSRP1, STAG1, STAMBPL1, SUPT16H, SUV39H1, SUV39H2, TAF1D, TAF5L, TAF9B, TCP1, TEX30, TFAM, THAP12, THG1L, TIMCC, TIPIN, TMA16, TMPO, TRIP13, TSEN2, TSN, TSR1, TTF1, TTF2, UAP1, UBE2D2, UBE2G2, UBE2I, UBE2T, UMPS, URB2, USP1, USP16, VBP1, WDR3, XRCC5, XRCC6, YEATS4, YWHAH, ZNF180, ZNF26, ZNF266, ZNF326, ZNF551, ZNF639, ZNF726, ZW10, ZWINT

Column: 41598_2020_65638_MOESM7_ESM.xlsx-1_All_T1vsT0_allevents-GeneID
Caption: Supplementary Table S7
Genes (138): ABCD4, ADGRA3, AGBL3, AGPAT4, AIRIM, ANK3, ANO6, APEX1, ARFIP2, ARGLU1, ARHGEF40, ATG16L1, ATP2C1, ATR, AXL, BCAR1, BLTP1, BNC2, BRCA2, BRMS1, C16orf46, C9orf85, CCDC157, CCDC66, CD44, CEP85, CETN3, CHM, CLDND1, CREB5, CREBBP, CREM, DCTD, DDO, DDX46, DESI1, DHX58, DIABLO, DNAH5, DNASE1L1, DYRK1A, EFNA1, EIF3E, EIF3M, ELMO3, EPB41, ERMARD, EWSR1, F3, FAM110B, FANCB, FBXW11, GLS, GMIP, HDAC10, HDX, HMGB1, IKZF4, INPP5K, ITGA7, KAT2A, LCORL, LDLR, LNX2, LUC7L2, MBD5, METAP1, MICAL1, MMS19, MYG1, NAA20, NAPB, NCS1, NEU3, NFATC2IP, NIPBL, NPLOC4, NUP58, ODAD4, OSBPL7, P2RX7, PBX1, PDXK, PER3, PHF20, PIBF1, PIGN, PIKFYVE, POLG, POLL, POLQ, PPIP5K1, PRC1, PRKAB2, PSPH, PTPRA, PTS, PUS7, RAB5B, RAP1GAP2, RBM3, RNF121, SCAF1, SCD, SEC13, SERAC1, SIRAL2, SLC71A1, SNCAIP, SNX21, SPIDR, TAF6, TBCEL, TBXAS1, TCF20, TEX10, TGFB2, TRERF1, TRIM39, TRMO, TSPAN14, TUBD1, UBAP2L, UBE2D4, UBXN2A, VPS37C, WDR27, WDR73, XNDC1N, XRRA1, ZBTB41, ZMYM4, ZNF180, ZNF397, ZNF707, ZNF724, ZNF75A, ZNF875

Column: 41598_2020_65638_MOESM7_ESM.xlsx-1_All_T1vsT0_allevents-Gene_name
Caption: Supplementary Table S7
Genes (138): ABCD4, ADGRA3, AGBL3, AGPAT4, AIRIM, ANK3, ANO6, APEX1, ARFIP2, ARGLU1, ARHGEF40, ATG16L1, ATP2C1, ATR, AXL, BCAR1, BLTP1, BNC2, BORCS8-MEF2B, BRCA2, BRMS1, C16orf46, C9orf85, CCDC157, CCDC66, CD44, CEP85, CETN3, CHM, CLDND1, CREB5, CREBBP, CREM, DCTD, DDO, DDX46, DESI1, DHX58, DIABLO, DNAH5, DNASE1L1, DYRK1A, EFNA1, EIF3E, EIF3M, ELMO3, EPB41, ERMARD, EWSR1, F3, FAM110B, FANCB, FBXW11, GLS, GMIP, HDAC10, HDX, HMGB1, IKZF4, INPP5K, ITGA7, KAT2A, LCORL, LDLR, LNX2, LUC7L2, MBD5, METAP1, MICAL1, MMS19, MYG1, NAA20, NAPB, NCS1, NEU3, NFATC2IP, NIPBL, NPLOC4, NUP58, ODAD4, OSBPL7, P2RX7, PBX1, PDXK, PER3, PHF20, PIBF1, PIGN, PIKFYVE, POLG, POLL, POLQ, PPIP5K1, PRC1, PRKAB2, PSPH, PTPRA, PTS, PUS7, RAB5B, RAP1GAP2, RBM3, RNF121, SCAF1, SCD, SEC13, SERAC1, SIRAL2, SLC71A1, SNCAIP, SNX21, SPIDR, TAF6, TBCEL, TBXAS1, TCF20, TEX10, TGFB2, TRERF1, TRIM39, TRMO, TSPAN14, TUBD1, UBAP2L, UBE2D4, UBXN2A, VPS37C, WDR27, WDR73, XRRA1, ZBTB41, ZMYM4, ZNF180, ZNF397, ZNF707, ZNF724, ZNF75A, ZNF875
